Gene lists read by software from the paper's tables and supplementary files (Rummagene). Names were converted to human gene symbols, whatever the organism studied; row order is not kept.

Genes (9): GAPDH, IFITM3, IRF7, ISG15, RIGI, TLR3, TLR4, TLR7, TLR9
Column: 41385_2021_Article_402.nxml--Name_of_gene
Caption: (Bio-Rad) according to the manufacturer’s instructions. The primers (Sigma-Aldrich) used are listed in Table **1**  List of primersGAPDHbActineN (huRSV-A2)OAS 1aISG15IFITM3IRF7RIG-ITLR3TLR4TLR7TLR9

Paper: PMC8221999
